Gene lists read by software from the paper's tables and supplementary files (Rummagene). Names were converted to human gene symbols, whatever the organism studied; row order is not kept.

Genes (5): CD4, SELL, CD44, CD19, CD8A
Column: mmc1.docx-0-Antibody
Caption: Supplementary material

Genes (5): CD19, CD8A, ITGAE, TLR3, CD86
Column: mmc1.docx-3-Antibody
Caption: Supplementary material

Paper: PMC5041310
